Source: Rummagene, which extracts columns of genes from supplementary tables. Genes are given as human symbols even where the study used another organism, and not in the table's order.

Genes (5): ADAM28, BMPR1A, CCR4, DUOX1, IGLL1
Column: pone.0028439.pdf-2-Symbol

Genes (12): ABLIM3, CHODL, HBB, IGDCC4, KRTAP4-11, NTF3, OR4D1, PIK3C3, PLA2G4D, PYY, SF3A1, VRK2
Column: pone.0028439.pdf-3-Unnamed_14

Genes (36): ADAM28, BIRC7, BMPR1A, CCNB1, CCR4, CTAGE1, DUOX1, ELOVL3, ENTPD1, FCRLA, FXR1, FYRD1, FZD5, GDA, HSPA13, IGLL1, KCNAB3, KCNK3, KRIT1, KRT86, KRTAP9-9, MYOM2, POLI, POU4F1, PRRG4, RHBDD3, SSPN, SSR3, STOML3, SUPV3L1, TNFRSF6B, TRAM1L1, TRDN, WRNIP1, ZNF107, ZNF195
Column: pone.0028439.s001.doc-0-Gene_symbol
Caption: haematogenesis. All the down-regulated genes and part of the up-regulated genes are presented in **Table S1**  List of selected up-regulated genes in KBD PBMC. Differential gene expressions between the KBD and normal samples were assessed using the selection criteria described in Materials and Methods. The public identification (ID) accession numbers refer to the numbers provided in the public databases RefSeq or GeneBank.(DOC)  Click here for additional data file

Paper: PMC3250390
